Paper: PMC10897180 (part 2 of 3)
Gene lists read by software from the paper's tables and supplementary files (Rummagene). Names were converted to human gene symbols, whatever the organism studied; row order is not kept.

Column: 41467_2024_45984_MOESM8_ESM.xlsx-Feuil1-Unnamed_4
Genes (469): ABI3, ACTRT3, ADAM19, ADAMTS1, ADAMTSL5, ADD2, ADGRA2, ADM5, ADTRP, AFDN, AFG2A, AGAP3, AGPAT2, AGRN, AIF1L, AKAP12, ANXA3, APBA1, APOBEC3G, APOBEC3H, APOL6, ARID3B, ARID5A, ARL10, ARPC5L, ASPHD2, ATF3, ATF4, ATN1, B3GALNT1, B4GALNT1, BATF, BAX, BCL2L1, BCL3, BEX1, BLZF1, BMAL2, BMPR1A, BOLA3, BPGM, BRSK1, BST2, BTG3, BUD23, C16orf95, C4orf46, CACYBP, CAMK1, CAMK2N1, CAMKK1, CCDC184, CCDC59, CCDC85B, CCDC9, CCND2, CCR1, CCR3, CCT8, CD40, CD40LG, CD58, CD63, CD68, CD86, CEBPB, CEND1, CES4A, CFAP263, CGAS, CHCHD10, CHRM4, CHSY1, CISH, CKLF, CKS2, CLIC2, CLIC5, CMC1, CMSS1, CMTM4, COLGALT2, CORO1B, COX17, CREM, CRIM1, CRYBG3, CSF1, CSF2, CSF2RB, CSRNP1, CXADR, CXCL8, CXCR4, CYFIP1, CYTIP, DACT3, DCDC2B, DENND3, DESI1, DHRS3, DLGAP3, DMWD, DOK4, DPP4, DSP, DUSP6, EBI3, EGR1, EGR2, EGR3, EHD4, EIF1, EIF4G3, EIF5B, ELK1, ELL2, ELOC, EMILIN2, ENO1, ENPP1, ENPP6, EPHB2, ETDC, ETV5, EVA1C, FAM3C, FBXO45, FBXO6, FBXW11, FGD2, FGFRL1, FIGNL1, FILIP1L, FLT4, FLVCR1, FN1, FNDC3B, FOSL1, FRMD4B, FSTL3, FURIN, GADD45G, GARS1, GCK, GDI1, GFPT1, GK, GNE, GNGT2, GPAT3, GPR132, GPR63, GPR84, GRAMD1B, GREM2, GRHL1, GRINA, GTF2IRD1, GZMB, HBEGF, HCAR1, HCAR2, HCCS, HDX, HECW2, HEMK1, HIF1A, HIVEP1, HK2, HMSD, HNRNPH3, HSD11B1, HSPA1A, HSPA1B, HUWE1, HYAL2, ICAM1, IDI1, IER5, IGSF3, IKBIP, IKZF4, IL18RAP, IL1A, IL1RAP, IL2RA, IL2RB, IL7, ILDR1, INPP4B, IQCB1, IRF4, IRF5, ITGA2, ITGA3, ITPRIPL1, IVNS1ABP, JAG2, JAM2, JMJD6, JUNB, JUND, KAT2B, KCNN4, KDELR2, KDM6B, KIF1B, KIF1C, KIF3A, KIF5A, KLHL25, KREMEN2, KRR1, LACTB, LACTB2, LANCL3, LAP3, LAPTM4B, LAT2, LDOC1, LIF, LILRA6, LMAN1, LONP1, LRP11, LRP8, LRRC66, LTN1, MAFG, MAN2A2, MAP1A, MAP3K6, MAPK11, MAPKAPK3, MAST2, MASTL, MATN4, MB21D2, MBOAT7, MICAL3, MIIP, MIPOL1, MIX23, MMD, MOSPD1, MPP2, MRPL17, MRPL32, MSH4, MTHFD1L, MTHFD2, MUC1, MUC4, MYBL1, MYLK3, MYO1C, MYO1D, MYO3B, NAB2, NAMPT, NAPSA, NARF, NBPF8, NDFIP2, NECTIN3, NEK3, NEK7, NEXMIF, NFE2L1, NFE2L3, NFKB2, NFKBIE, NFKBIZ, NHERF2, NINJ2, NIPA1, NOL7, NR4A3, NRP1, NUDCD1, NUDT8, NUP58, NXT1, OPLAH, OSM, PA2G4, PACSIN3, PAICS, PARVB, PCBD1, PCSK6, PDE4B, PDLIM7, PEA15, PELI1, PELO, PER3, PFDN2, PFKP, PGAM1, PGAP1, PGF, PHLDA1, PHLDA2, PHOSPHO1, PHTF2, PIGA, PLCG2, PLPP1, PLPPR2, PLSCR3, POLK, PPAN, PPARG, PPFIBP1, PPFIBP2, PPID, PPP1R1A, PRDM1, PRELID1, PRR5L, PSEN2, PSMA2, PSMC3IP, PTGER4, PTGR1, PTK2, PTPN21, PTPRU, PYCR1, RAB11FIP1, RAB2B, RAD23A, RALB, RASGRP4, RASSF1, RBFA, RCAN2, RDH10, RELB, RELT, RGMA, RGS16, RIOX2, RNF19B, RNF207, RPGRIP1, RPS6KA5, RTL8A, RUNX3, S1PR2, SAMSN1, SDC4, SEC11C, SELENOK, SEMA3A, SEMA7A, SERTAD1, SGSM1, SH2B3, SH2D4A, SLAMF1, SLC15A4, SLC1A5, SLC25A25, SLC25A44, SLC26A4, SLC35G2, SLC39A8, SLC41A2, SLC4A10, SLC4A11, SLC4A5, SLC4A8, SLC7A1, SLC7A11, SLC9A7, SLFN11, SMIM3, SMOX, SNAPC3, SNRPA1, SOCS1, SOCS2, SOCS3, SOX6, SOX8, SPAG1, SPDYE5, SPRED2, ST8SIA4, STAM, STK3, STON2, STRIP2, STX12, SUMO4, SURF4, SUSD6, TAB2, TANK, TBL2, TBX21, TENT5A, TFB1M, TFEC, THG1L, TIAM2, TIMM17B, TIPIN, TLNRD1, TMEM236, TMEM64, TMEM65, TNF, TNFRSF10D, TNFRSF18, TNFRSF1B, TNFRSF4, TNFRSF8, TNFSF10, TNIP3, TOP1MT, TOR4A, TPI1, TRAPPC4, TRIB3, TRIP10, TRPC3, TRUB1, TWSG1, TXLNA, UACA, UBE2E2, UBE2M, UBE2W, UCHL1, UPP1, UQCC4, UQCC6, USH2A, VASP, VDAC1, VDAC2, VPS37C, WARS1, WDR45B, WHRN, WNK3, WWC2, YARS1, YBX3, ZBTB32, ZBTB8A, ZC3H12A, ZCCHC2, ZDHHC14, ZDHHC18, ZDHHC9, ZEB1, ZFP92, ZIC2, ZNF267, ZNF296, ZNF311, ZNF334, ZNF584, ZNRF1

Column: 41467_2024_45984_MOESM8_ESM.xlsx-Feuil1-Unnamed_5
Genes (794): A2M, ABCA7, ABLIM1, ABTB1, ABTB3, ACAD10, ACADSB, ACBD7, ACE, ACOT11, ACSF3, ACSL6, ACSS1, ACTL10, ACTR3C, ACVR2B, ADA, ADA2, ADAMTS6, ADAT1, AFAP1L2, AFF2, AFF3, AGAP1, AGAP5, AGO4, AK9, AKAP13, AKR1B1, AKR1C3, ALDH16A1, ALS2CL, AMIGO1, AMOT, AMOTL1, ANAPC15, ANKRD23, ANKRD50, ANXA2R, ANXA5, AOAH, AP1S2, AP5S1, APBB1, APBB1IP, APLF, AQP3, ARB2A, ARC, ARHGAP12, ARHGAP45, ARHGDIB, ARHGEF1, ARHGEF11, ARHGEF18, ARHGEF37, ARL15, ARL6IP1, ARMC2, ARRDC2, ARSG, ATF7IP2, ATG2A, ATM, ATOSA, ATXN7L1, AVPI1, AXIN1, BACH2, BAZ2B, BBS10, BBS9, BCAS3, BCL11B, BCL7A, BCL9L, BEX4, BFSP1, BIN2, BIRC2, BLK, BMF, BRD3, BRD3OS, BTBD3, C14orf93, C16orf54, C16orf86, C1orf21, C20orf96, C2orf68, C2orf81, CABLES1, CACHD1, CACNA1I, CACNA2D4, CALCOCO1, CALCRL, CAMK4, CAPN12, CAPN5, CAPS, CARD6, CARF, CASP8AP2, CASTOR2, CASZ1, CAT, CBLL1, CBX2, CBX5, CCDC120, CCDC146, CCDC191, CCDC192, CCDC28A, CCDC50, CCDC69, CCDC85C, CCM2, CCNB2, CCS, CD244, CD27, CD3G, CD5, CD59, CD79A, CD84, CD8B, CD96, CDC25B, CDCA7, CDCA7L, CDH23, CDKN1B, CDKN1C, CDNF, CDON, CDR2, CEBPE, CEL, CELSR2, CEP112, CEP128, CEP162, CEP68, CEP70, CERK, CHIC2, CHMP1B, CHMP4B, CHMP7, CILK1, CLDN20, CLEC11A, CLIC3, CLU, CNN2, CNPY4, CNTLN, COMMD9, COTL1, CPAMD8, CPLX1, CPNE1, CPNE2, CPT1A, CPT2, CR1, CRACDL, CREG2, CROCC, CRTAP, CRYL1, CSGALNACT1, CTC1, CTDSP1, CTDSP2, CTNNBIP1, CTSO, CUX1, CXCR3, CYB561, CYB561D1, CYSRT1, DAAM1, DALRD3, DAND5, DAPK2, DCUN1D2, DENND6A, DERA, DGCR6L, DGKD, DGKZ, DIP2A, DISP2, DLEC1, DMGDH, DNAAF10, DNAH1, DNAH10, DNASE1, DNMBP, DOCK9, DPEP2, DPY19L1, DPY19L3, DPYSL2, DRC2, DYRK1B, DYRK2, EAPP, EDAR, EEIG1, EEPD1, EFNB2, ELAC1, ELMOD2, ENTPD3, EPB41, EPC1, EPHA1, EPHA4, EPHB6, EPHX1, EPHX2, EPM2A, ERBIN, ERMN, ERMP1, ESR1, ESYT1, EVL, FAM171A1, FAM181A, FAM227B, FAM234A, FAM3A, FAM53B, FBF1, FBLN5, FBXO32, FBXO9, FCGRT, FCHSD1, FCMR, FGD3, FGFBP2, FHL2, FLNB, FMO5, FOXO4, FRAT1, FRAT2, FRY, FST, FXYD7, FYB1, GABPB2, GALNT12, GATD1, GBA1, GCOM1, GEMIN8, GIMAP1, GIMAP6, GIMAP8, GLCCI1, GLG1, GLI3, GLYCTK, GMEB2, GNA14, GNG4, GNG7, GPA33, GPR171, GPR18, GPR52, GPX3, GSTM4, GTF2IRD2B, GTSF1L, GVQW3, GXYLT2, GZMK, H2AC13, H3-3A, H3C2, H4C2, H4C5, H4C8, HBP1, HEATR9, HECA, HEMGN, HERC1, HERC2, HGSNAT, HIP1R, HIPK2, HIVEP2, HKDC1, HLA-DMA, HMG20B, HOOK1, HOPX, HP1BP3, HPCAL1, HS1BP3, HSBP1L1, HSPA1L, HVCN1, HYKK, ICA1L, ICAM2, ID3, IDH2, IFNLR1, IFT140, IFT38, IFT70A, IFT88, IL10RB, IL16, IL17RA, IL24, IL7R, ING4, INPP5K, IPCEF1, IRS2, ITGB1, ITGB4, ITM2A, ITM2B, ITM2C, ITPKB, ITPKC, JAK1, JAML, KATNAL2, KCNMB3, KCNMB4, KDM6A, KDM8, KIAA0825, KIAA1549L, KLC4, KLF13, KLF3, KLHDC2, KLHL24, KLHL3, KLRG1, KPTN, KRABD2, LAMA2, LAPTM5, LBH, LBR, LCTL, LDLRAD4, LDLRAP1, LEF1, LEPROTL1, LHPP, LIMD2, LIME1, LINGO3, LITAF, LLGL1, LMO7, LMTK2, LRRC2, LRRC45, LRRC8C, LRRC8D, LRRN2, LTK, LXN, LY9, MAGEE1, MAGEH1, MAJIN, MAP10, MAP2K5, MAP2K6, MAP3K1, MAP3K5, MAPRE2, MARCHF2, MARCHF8, MARCKSL1, MARF1, MAST3, MBNL3, MBP, MBTPS2, MCRIP1, MCUB, MEGF6, MEGF9, MEIG1, MFGE8, MGAT3, MGAT5, MIB2, MIMS2, MINK1, MLXIP, MLYCD, MMP24, MPC1, MPPE1, MROH1, MSL3, MTMR10, MTMR3, MTRR, MTSS1, MTSS2, MTURN, MXD4, MXRA7, MYH9, MYLIP, MYO1F, MYO7B, MZB1, NAP1L4, NAT1, NATD1, NAV2, NBEA, NCOR2, NDN, NECAB3, NEK5, NFIX, NHERF1, NIN, NNT, NOG, NOP53, NOSIP, NOXO1, NPIPB2, NREP, NRIP1, NSMCE1, NT5E, NT5M, NUAK2, NUCB2, NUGGC, NXPE3, OGFRL1, OR1K1, OR4D1, OSBPL7, PACS1, PACS2, PACSIN1, PAG1, PAN2, PARD3, PAWR, PCBD2, PCDH9, PCMTD2, PCP2, PCSK4, PDCD4, PDE7B, PDK2, PDP1, PECAM1, PELI2, PFKFB1, PGAP3, PGM2L1, PHACTR2, PHC1, PHTF1, PIANP, PIK3CA, PIK3IP1, PIK3R5, PITPNC1, PITPNM2, PKIG, PLAAT4, PLAG1, PLCL1, PLCL2, PLD3, PLEKHB1, PLEKHM1, PLIN4, PLLP, PLPP6, PLXDC1, PM20D2, PNLDC1, PNPLA2, PNPLA4, POFUT3, POLR2M, POMZP3, PPM1L, PPM1M, PPOX, PPP1R3F, PPP2R5C, PRCP, PRKACB, PRKCQ, PRKN, PRPSAP1, PRR29, PRR33, PRR5, PRRC2B, PRTFDC1, PRUNE1, PSKH1, PSMA8, PTGR3, PUDP, PXMP4, PYGB, PZP, QARS1, RAB30, RAB37, RAB43, RAB5B, RABGAP1L, RAP2B, RASA3, RASA4B, RASGEF1B, RASSF2, RASSF3, RASSF8, RBL2, RBM44, RCAN1, RCAN3, RCSD1, RETREG3, RFESD, RGPD4, RIMBP3, RIN3, RIPK3, RIPOR2, RNASEH2B, RNF125, RNF144B, RNF168, RNF43, RPP21, RPS6KA3, RREB1, S100A5, S1PR3, SAMD3, SARAF, SARDH, SCAND1, SCARB2, SCG3, SCML4, SCN9A, SCNN1A, SCRN1, SELENON, SELL, SENP8, SEPTIN6, SEPTIN9, SERINC5, SERPINF1, SERPINI1, SESTD1, SH3RF2, SH3YL1, SIGIRR, SLAMF6, SLC12A7, SLC12A9, SLC14A1, SLC14A2, SLC16A10, SLC22A23, SLC24A4, SLC25A42, SLC25A45, SLC26A1, SLC29A3, SLC35E2B, SLC35F6, SLC41A3, SLC44A1, SLC46A3, SLC66A2, SLC8B1, SLC9A9, SLFN14, SMPD1, SNED1, SNRK, SNTA1, SNX29, SORL1, SOX4, SPACA9, SPMIP4, SPTBN1, SSBP2, STAG3, STAT5B, STK38, STMN3, STOML1, SULT1B1, SUN2, SUPT4H1, SVBP, SVIL, SWAP70, SYNE1, SYNJ2BP, SYNRG, SYTL2, TAB1, TAC4, TATDN3, TBC1D1, TBC1D19, TBC1D2, TBXA2R, TC2N, TCEANC, TCF7, TCFL5, TCP11L2, TCTN2, TDRD12, TDRKH, TECPR1, TECPR2, TENM1, TEPSIN, TET1, TFDP2, TGIF1, THAP9, THEM4, THEM6, TIAM1, TIGD1, TIGD6, TIMP2, TIPE2, TJP2, TLE1, TLE4, TMC8, TMEM117, TMEM131L, TMEM143, TMEM169, TMEM220, TMEM272, TMEM42, TMEM63A, TMEM86A, TMIGD2, TMPRSS13, TMPRSS5, TMSB4X, TMT1A, TMX4, TNIK, TOGARAM2, TOM1L2, TP63, TPCN1, TPP2, TPRG1L, TPTE2, TRAM2, TRAPPC2, TRAPPC9, TRIB2, TRIM5, TRIO, TRMO, TRPV6, TSGA10, TSHR, TSHZ1, TSPAN14, TSPO2, TTC24, TTC39C, TUBA3E, TUBGCP6, TULP4, TXNDC16, UBASH3B, UBE2J1, UBL3, UBR2, UBXN11, UCP2, UFL1, ULK1, UMODL1, UNC119B, UPK3B, USP20, USP3, USP44, VAV3, VHL, VIPR1, VMAC, VNN2, VPS51, VSIG1, VSIR, WASHC2C, WASHC3, WBP1L, WDR45, WDR81, WHAMM, XYLB, YBX2, YPEL2, ZBTB18, ZBTB3, ZBTB44, ZER1, ZFAND2B, ZFX, ZKSCAN4, ZMAT1, ZMAT5, ZNF154, ZNF181, ZNF20, ZNF211, ZNF225, ZNF226, ZNF276, ZNF32, ZNF322, ZNF354A, ZNF362, ZNF417, ZNF487, ZNF557, ZNF559, ZNF595, ZNF599, ZNF606, ZNF623, ZNF624, ZNF652, ZNF658, ZNF669, ZNF671, ZNF688, ZNF703, ZNF704, ZNF711, ZNF730, ZNF737, ZNF765, ZNF773, ZNF8, ZNF831, ZNF853, ZNF875, ZNRF2, ZSCAN26, ZSWIM1

Column: 41467_2024_45984_MOESM9_ESM.xlsx-Feuil1-Transcriptomic_signature_of_CD4_T_cells_2_hours_after_IFNa_injection
Genes (1567): A3GALT2, ABCA2, ABCA3, ABCA7, ABCC4, ABL1, ACADL, ACADM, ACADSB, ACAP1, ACAP3, ACBD5, ACCS, ACP2, ACSS1, ACSS2, ACTN1, ACTN4, ACVR1B, ADAM19, ADAMTS10, ADAR, ADCY6, ADCY7, ADD1, ADD3, ADGRE5, ADGRL1, ADNP, AEBP2, AFF1, AFF3, AFF4, AFG3L2, AFMID, AGAP2, AGFG2, AGL, AGO1, AGO2, AGO3, AGPS, AGTPBP1, AHCTF1, AIFM1, AKAP11, AKAP13, AKAP8, AKAP8L, AKAP9, AKNA, ALG11, ALG9, ALKBH8, ALS2CL, AMD1, AMPD3, ANAPC1, ANAPC5, ANKHD1, ANKRD11, ANKRD12, ANKRD13A, ANKRD23, ANKRD44, ANKRD52, ANO10, ANO3, ANXA11, AP1S3, AP2A2, AP2B1, AP4M1, APBB3, APC, APPL1, AR, ARAP2, ARB2A, ARF6, ARFGAP1, ARFGEF1, ARFGEF2, ARHGAP18, ARHGAP27, ARHGAP31, ARHGAP4, ARHGAP45, ARHGAP5, ARHGAP9, ARHGEF1, ARHGEF18, ARID1A, ARID2, ARID3B, ARL5B, ARL9, ARMCX2, ARPC1B, ARRB1, ARV1, AS3MT, ASAP1, ASB13, ASCL3, ASCL5, ASH1L, ASXL1, ATAD2, ATAT1, ATE1, ATG2A, ATG2B, ATG9A, ATL3, ATN1, ATP10A, ATP10D, ATP11A, ATP11B, ATP13A3, ATP1B1, ATP2A2, ATP2A3, ATP2B1, ATP2C1, ATP5PD, ATP6V1F, ATP7A, ATP8B2, ATPAF1, ATR, ATRN, ATXN1, ATXN2L, ATXN7L3, AVL9, AXIN1, AXIN2, B4GALNT1, B4GALT1, B4GALT5, BACH2, BATF, BAZ1A, BAZ1B, BAZ2A, BCAS3, BCKDHB, BCL11B, BCL2, BCL2L11, BCL7A, BCL9, BCL9L, BCOR, BICRA, BIN2, BIRC6, BLM, BMP2K, BMS1, BOD1L1, BPTF, BRAF, BRD4, BRWD1, BRWD3, BST2, C2CD2, CAAP1, CABIN1, CABLES2, CACNB1, CAD, CALCRL, CAMK1D, CAMKMT, CAMSAP1, CAMSAP2, CAPN2, CAPZA2, CARD6, CARF, CARMIL2, CARNS1, CASD1, CBL, CBX3, CBX7, CCDC134, CCDC171, CCDC180, CCDC186, CCNL1, CCNYL1, CCR3, CD200R1, CD274, CD28, CD4, CD44, CD6, CD69, CD86, CD8A, CDAN1, CDC14B, CDC25B, CDC37L1, CDC7, CDK11B, CDK13, CDK16, CDK19, CDK2, CDK6, CDK7, CDK8, CDON, CDT1, CDYL, CELA3A, CELF1, CELSR1, CENPC, CEP135, CEP162, CEP170, CEP192, CEP295, CEP350, CEP97, CERK, CERS6, CERT1, CFP, CGN, CHD2, CHD3, CHD4, CHD6, CHD7, CHD8, CHD9, CHIC1, CHM, CHML, CHMP4B, CHMP5, CIAO2B, CILK1, CIRBP, CITED4, CKLF, CLASP1, CLASP2, CLCF1, CLCN3, CLIC4, CLIC5, CLIP1, CLK1, CLK4, CLOCK, CLTC, CMC4, CMPK2, CNNM3, CNOT1, CNST, CNTNAP3, COA4, COG1, COP1, COPA, CORO1C, CPEB2, CPEB4, CPM, CRAMP1, CREBBP, CREBL2, CREBZF, CRTC3, CRY1, CRYGN, CRYGS, CSNK1D, CSPP1, CST9, CTCF, CTDSP1, CTDSP2, CTNS, CTRL, CTSS, CUL3, CUL4B, CUL5, CYSLTR2, CYTH3, DAXX, DCAF10, DCAF6, DCDC1, DCK, DDHD1, DDHD2, DDX10, DDX11, DDX17, DDX23, DDX3Y, DDX46, DDX50, DDX6, DDX60, DENND1A, DENND4A, DENND4B, DEPDC5, DGKE, DHCR24, DHCR7, DHX35, DHX36, DHX40, DHX57, DHX58, DICER1, DIP2B, DISP1, DLD, DLG1, DLG4, DMTF1, DMXL1, DNAH8, DNAJC10, DNAJC13, DNM1L, DNMBP, DOCK11, DOCK8, DONSON, DOP1A, DPAGT1, DPP4, DPY19L3, DSTYK, DTX1, DTX3, DTX3L, DUSP1, DUSP10, DUSP7, DVL3, DYNC1H1, DYNC1LI2, DYRK1B, DYRK4, ECE1, ECHS1, EFCAB10, EIF2AK1, EIF2AK2, EIF3B, EIF3K, EIF4E, EIF4G1, EIF4H, ELF4, ELOVL7, ELP4, EMC1, EML3, EML5, ENHO, ENTPD4, ENTPD5, ENTPD6, ENTPD7, EP300, EPB41, EPHB6, EPRS1, EPS15, EPSTI1, ERCC4, ERCC6, ERF, ERI2, ERMARD, ERN1, ETS1, EXOC1, EXOC2, EXT1, EXTL2, FAM120A, FAM135B, FAM13B, FAM193B, FAM3A, FAM78A, FAN1, FAP, FASN, FASTK, FAT3, FBRS, FBXL20, FBXO11, FBXO15, FBXO32, FBXO39, FCHO2, FHL3, FIGN, FIS1, FKBP5, FLNA, FLNB, FLOT2, FMNL1, FMO5, FNIP1, FNTB, FOXD4, FOXK1, FOXO1, FOXP1, FRA10AC1, FRMD8, FRY, FRYL, FUCA1, FUCA2, FUS, FYB1, FYN, FYRD1, G2E3, GAA, GAB2, GABARAPL2, GABBR1, GADD45G, GAK, GALNT1, GALNT2, GALNT6, GBA2, GBP2, GBP3, GBP4, GBP6, GBP7, GCC2, GCLC, GCLM, GDI1, GDPD4, GFPT1, GGT5, GID4, GIGYF1, GIMAP8, GIT1, GLCE, GLMN, GMCL1, GMEB2, GMIP, GNA11, GNL3L, GNPDA1, GNPTAB, GOLGA3, GOLGA4, GOLGB1, GOLM2, GOLPH3L, GOSR1, GPATCH8, GPCPD1, GPR132, GPR174, GPR183, GPR21, GPR27, GPRASP3, GPRC5B, GRAMD1A, GRAMD1B, GRAMD4, GRAP2, GRK2, GRK6, GSK3B, GSPT1, GTF2I, GTF3C1, GTF3C2, GTPBP10, GTPBP4, GUCD1, GUCY2C, GXYLT1, GZMA, H1-0, H1-1, H1-5, H2AC25, H2BC11, H2BC12, H2BC13, H2BC14, H2BC15, H2BC3, H4C14, H4C16, H6PD, HAP1, HAUS6, HBS1L, HCFC1, HCRT, HCST, HDAC5, HDAC7, HDC, HDDC3, HDX, HEATR3, HEATR5A, HEATR5B, HEATR6, HECTD1, HELZ2, HERC1, HERPUD1, HFM1, HIPK1, HIPK3, HJURP, HLTF, HMCN1, HMGCS1, HMGN3, HNRNPA3, HNRNPD, HNRNPDL, HNRNPH1, HNRNPH3, HNRNPR, HNRNPU, HNRNPUL1, HNRNPUL2, HOOK1, HOOK3, HPS3, HPS5, HS3ST3B1, HSPBAP1, HTR3B, HTRA2, HTT, HUWE1, HVCN1, HYCC2, IARS1, IBTK, ICE2, IDI1, IFFO1, IFI35, IFIH1, IFIT1, IFIT2, IFIT3, IFT172, IFT25, IFT38, IFT46, IFT80, IGF1R, IKZF1, IKZF3, IL10, IL15, IL17A, IL27RA, IL36G, IL6R, ILDR1, IMPACT, IMPDH1, INPP4A, INPP4B, INPP5E, INPP5F, INSR, INSYN2B, INTS6L, IPO8, IQCF3, IQGAP1, IQGAP2, IREB2, IRF1, IRF2BPL, IRF6, IRF7, IRF9, IRGM, ISG20, ITGA4, ITGA6, ITGB3, ITPKB, ITPR3, IVNS1ABP, IWS1, IZUMO4, JADE2, JAK1, JAML, JKAMP, JMJD1C, KANSL1, KAT7, KATNBL1, KBTBD11, KCNA2, KCNA5, KCNN4, KCTD2, KCTD9, KDM2A, KDM2B, KDM3A, KDM3B, KDM5A, KDM5B, KDM5C, KDM5D, KDM6A, KDM6B, KDM7A, KHDRBS1, KHSRP, KIDINS220, KIF1B, KIF1C, KIF21B, KIF2A, KIF3B, KLF13, KLF2, KLF3, KLF7, KLHDC10, KLHDC2, KLHL24, KLHL28, KLHL33, KLHL5, KLHL6, KLRD1, KMO, KMT2A, KMT2B, KMT2C, KMT2D, KMT2E, KMT5B, KPNA6, KPNB1, KRAS, KREMEN1, KRTAP1-5, KTN1, LANCL1, LARP4, LARS1, LASP1, LATS1, LATS2, LBR, LCLAT1, LCN10, LCOR, LDLRAP1, LEF1, LEMD3, LENG8, LFNG, LIG3, LIMD1, LITAF, LMBR1L, LMBRD2, LMO2, LMO4, LNPEP, LONP2, LPAR5, LPCAT3, LPIN1, LPP, LPXN, LRBA, LRCH4, LRP6, LRPPRC, LRRC8A, LRRC8B, LRRC8C, LRRCC1, LRRFIP1, LSS, LTN1, LUC7L, LUC7L3, LYPD6B, LYSMD3, LYST, MACF1, MADD, MALT1, MAN2A2, MAN2C1, MANEA, MAP2K5, MAP2K6, MAP2K7, MAP3K1, MAP3K12, MAP3K3, MAP3K4, MAP3K7, MAP3K8, MAP4K2, MAP4K4, MAP4K5, MAPK8IP3, MARF1, MARK4, MATR3, MBD6, MBLAC2, MBTPS1, MCCC1, MCM3AP, MCOLN2, MCTS2, MDM4, MDN1, MECP2, MED12, MED13, MED13L, MED16, MED23, MED24, MEF2D, MELK, MFHAS1, MGA, MGAT5, MIA3, MIB1, MICAL3, MICU3, MIDN, MIER1, MINDY1, MINDY2, MINK1, MITD1, MKNK2, MLF2, MLLT1, MLLT6, MMD, MMS22L, MOB3A, MOCS1, MORC3, MORN2, MOV10, MPHOSPH9, MPRIP, MRPL14, MRPL30, MRPL48, MRPS24, MRPS31, MRTFB, MSH6, MSL1, MSL2, MTHFD1, MTIF2, MTMR1, MTMR10, MTMR14, MTMR7, MTOR, MTR, MTRF1L, MTSS1, MTURN, MVB12A, MVB12B, MX2, MXRA8, MYB, MYO10, MYO9A, MYO9B, MYSM1, N4BP2, N4BP2L2, NAA15, NAA20, NALF1, NAMPT, NAT10, NBEAL1, NBEAL2, NCBP3, NCDN, NCK2, NCLN, NCOA2, NCOA6, NCOR1, NCOR2, NDOR1, NDST2, NDUFB4, NDUFS5, NDUFV3, NEK9, NEMF, NEMP1, NEMP2, NFAT5, NFATC3, NFIC, NHLRC3, NIPAL1, NIPBL, NISCH, NKTR, NLRC5, NMI, NOL9, NOP14, NOTCH2, NOX4, NPAT, NPC1, NPM3, NPVF, NR0B2, NR2C1, NRIP1, NSD1, NSMCE1, NT5DC1, NUCKS1, NUCLEOLIN, NUDT11, NUMA1, NUMB, NUP155, NUP160, NUP214, NUS1, NVL, OAS2, OAS3, OASL, OBP2A, OCRL, OFD1, OGA, OGFR, OGT, OPA1, ORAI2, ORC4, OSBP, OSBPL8, OTUD4, OTULINL, P2RX4, PABPN1, PACS1, PACS2, PAG1, PAK2, PAQR7, PARK7, PARP10, PARP11, PARP12, PARP14, PARP4, PARP8, PARP9, PATE2, PATL1, PATZ1, PAXBP1, PBRM1, PBX2, PCBP2, PCCA, PCDHB10, PCF11, PCGF1, PCGF3, PCGF5, PCM1, PCMTD1, PCNX3, PCSK7, PDCD4, PDCD6IP, PDE3B, PDE4D, PDE7A, PDLIM4, PDPK1, PDPR, PDS5A, PDXDC1, PDZD8, PEAK1, PER1, PGAP1, PGGT1B, PGM2L1, PGM3, PGRMC2, PHC3, PHF10, PHF12, PHF14, PHF20L1, PHF8, PHKA2, PHKB, PHLDB2, PHTF2, PI4KA, PIEZO1, PIGB, PIGO, PIK3CA, PIK3CD, PIK3CG, PIK3R1, PIP4K2B, PIP5K1C, PITPNM1, PKD1, PLA2G2A, PLAAT1, PLAAT3, PLAC8, PLCB2, PLCB3, PLCG1, PLEC, PLEKHA5, PLEKHG2, PLEKHM3, PLEKHO2, PLPBP, PLPPR1, PML, PNISR, PNN, PNPLA6, PNPLA8, POLE2, POLN, POLR1A, POLR2A, POLR3D, POLR3G, PPA1, PPARD, PPCDC, PPFIA1, PPM1B, PPM1K, PPOX, PPP4R3A, PPP6R2, PPP6R3, PRDM2, PREPL, PREX1, PRIMPOL, PRKACA, PRKCA, PRKCH, PRKCI, PRKD2, PRKD3, PRKDC, PRP4K, PRPF38B, PRPF39, PRPF40A, PRPF8, PRR14L, PRRC2B, PSD4, PSMB10, PSMB8, PSMB9, PSMD2, PSME1, PSMG1, PSPC1, PTBP2, PTCH1, PTEN, PTGR3, PTP4A2, PTPN12, PTPN2, PTPN4, PTTG1, PUM2, PURB, PURG, PVR, PYGO2, PYHIN1, QPRT, QSER1, R3HDM1, R3HDM2, RAB11FIP1, RAB11FIP2, RAB1A, RAB3GAP2, RAB6B, RABEP1, RABEPK, RAD21, RAD50, RAD54L2, RAI1, RALGAPA1, RALGAPA2, RALGAPB, RAPGEF1, RAPGEF4, RASA1, RASA3, RASAL3, RASGRP1, RASSF2, RAVER2, RB1, RB1CC1, RBBP6, RBL2, RBM10, RBM14, RBM19, RBM25, RBM26, RBM43, RBM6, RC3H1, RC3H2, RDH10, RDX, RECQL, RELL1, REV3L, RFC3, RFLNB, RFX1, RFX3, RFX7, RGP1, RHBDD2, RHOT2, RICTOR, RIF1, RIGI, RIOX2, RIPOR1, RMND5A, RNF10, RNF114, RNF145, RNF151, RNF167, RNF170, RNF213, RNF43, RNF44, ROCK1, ROCK2, RP2, RPA1, RPGR, RPL13, RPP25, RPP40, RPRD2, RPS6KA1, RPS6KA3, RPS6KB1, RRAGB, RREB1, RRP1B, RSAD2, RSBN1, RSF1, RSPO3, RSPRY1, RTEL1, RTP4, RTTN, RXRA, S100Z, S1PR1, SACM1L, SACS, SAMD9L, SAMHD1, SARNP, SATB1, SBF1, SBK1, SBNO1, SCAF8, SCAMP1, SCAP, SCAPER, SCD5, SCLT1, SDC3, SDHB, SEC14L1, SEC16A, SEC22C, SEC24A, SEC24B, SEC24C, SEC31A, SEC61A2, SEC61G, SEL1L, SELENOW, SEMA4A, SEMA4D, SENP3, SENP5, SENP6, SERPINI1, SESN1, SETD1A, SETD1B, SETD2, SETD5, SETDB1, SETDB2, SETX, SF1, SFSWAP, SFXN3, SGMS1, SGSH, SH2B3, SH3BP2, SH3PXD2A, SHC1, SHKBP1, SHPRH, SIDT2, SIK1, SIMC1, SIN3A, SINHCAF, SIPA1, SIRAL2, SKI, SKIC2, SLA2, SLAIN2, SLC12A6, SLC12A7, SLC16A6, SLC17A9, SLC1A5, SLC20A1, SLC23A2, SLC25A11, SLC25A22, SLC25A23, SLC25A35, SLC25A36, SLC25A37, SLC25A4, SLC26A2, SLC28A2, SLC2A3, SLC35B3, SLC35B4, SLC35C1, SLC35F2, SLC36A1, SLC36A4, SLC38A1, SLC38A10, SLC38A12, SLC38A7, SLC38A9, SLC39A10, SLC43A1, SLC43A2, SLC44A1, SLC4A7, SLC52A2, SLC66A3, SLC6A6, SLC9A6, SLF1, SLF2, SLFN12, SLFN5, SLIRP, SLK, SLMAP, SMAD3, SMAD7, SMARCA2, SMARCA4, SMARCA5, SMARCC1, SMARCD1, SMC4, SMC5, SMC6, SMCHD1, SMG1, SMG6, SMURF1, SMURF2, SNAPC4, SNRNP200, SNRPD2, SNX16, SNX2, SNX27, SNX30, SNX33, SOCS1, SOCS4, SON, SOS2, SP1, SP100, SP110, SP140, SP3, SP4, SPEF2, SPEN, SPICE1, SPINK2, SPN, SPRED2, SPRR1B, SPRR2G, SRCAP, SREBF2, SREK1, SRPK1, SRPX2, SRRM2, SRSF2, SSH1, ST3GAL1, ST6GAL1, ST8SIA1, STAG1, STARD7, STAT1, STAT2, STAT5B, STIM1, STK10, STK38, STOML1, STRN3, STT3A, STT3B, STX17, STXBP5, STYX, SUN1, SUN2, SUZ12, SV2A, SVBP, SVIL, SYDE1, SYNCRIP, SYNE1, SYNJ2, SYTL2, SZT2, TAB2, TACC1, TACSTD2, TAF1, TAF2, TAF5L, TANGO6, TAOK1, TAOK2, TAPBP, TARDBP, TASOR, TBC1D13, TBC1D17, TBC1D23, TBC1D2B, TBC1D5, TBC1D8B, TBL1XR1, TBXA2R, TCEAL9, TCERG1, TCF15, TCF20, TCF7, TDRD7, TDRKH, TECPR1, TENT4A, TENT4B, TENT5C, TEP1, TET1, TET2, TET3, TEX2, TFCP2L1, TFE3, TGFBR2, TGFBR3, TGFBRAP1, THADA, THOC2, THRA, THY1, TIA1, TIPE1, TLE3, TLE5, TLK1, TLN1, TLR7, TM9SF2, TM9SF3, TMC6, TMC8, TMCC1, TMEM106A, TMEM106B, TMEM109, TMEM131, TMEM135, TMEM171, TMEM178B, TMEM184B, TMEM184C, TMEM245, TMEM42, TMEM62, TMEM64, TMEM65, TMEM94, TMIE, TMPPE, TMX4, TNFSF10, TNKS, TNP2, TNPO2, TNPO3, TNRC6A, TNRC6B, TNRC6C, TOB1, TOGARAM1, TOMM20, TOP1, TOP2B, TOR1AIP2, TPCN1, TPP2, TPR, TPRA1, TPX2, TRAF1, TRAFD1, TRAM2, TRAPPC10, TRAPPC8, TRDN, TRIB2, TRIM14, TRIM21, TRIM24, TRIM25, TRIM33, TRIM39, TRIM44, TRIP11, TRMT11, TRPM6, TRPM7, TRRAP, TSEN2, TSPO, TSPYL2, TSPYL4, TTC13, TTC14, TTC28, TTC3, TTC38, TTC7A, TTC7B, TTLL4, TTYH3, TUBA8, TUBGCP2, TUG1, TULP4, U2AF2, UBA7, UBASH3B, UBE2H, UBE2L6, UBE2Q2, UBE2W, UBE2Z, UBE3A, UBE3C, UBE4B, UBN1, UBP1, UBR1, UBR2, UBR3, UBR5, UFD1, UFL1, UHMK1, UIMC1, ULK3, UPF1, URB1, USO1, USP15, USP18, USP22, USP24, USP25, USP28, USP34, USP36, USP37, USP48, USP5, USP53, USP7, USP9X, USPL1, UTP20, UTRN, UVRAG, UVSSA, VAMP1, VAMP8, VIPR1, VPS13B, VPS13C, VPS13D, VPS8, VWA3B, VWA5A, WAPL, WASF1, WASF2, WDR12, WDR26, WDR41, WDR6, WDR76, WDR81, WIPF2, WNK1, WRN, WWP1, XAF1, XKRX, XPO1, XPO4, XPO7, XPR1, XYLT1, XYLT2, YEATS2, YLPM1, ZBP1, ZBTB11, ZBTB20, ZBTB26, ZBTB37, ZBTB4, ZBTB41, ZC3H11A, ZC3H6, ZDHHC3, ZFC3H1, ZFP36L2, ZFR, ZKSCAN8, ZMAT3, ZMIZ1, ZMIZ2, ZMPSTE24, ZMYM2, ZMYM5, ZNF318, ZNF431, ZNF445, ZNF568, ZNFX1, ZNRF1, ZNRF3, ZRANB1, ZSCAN26, ZSWIM8, ZUP1, ZZEF1, ZZZ3
